Paper: PMC9377151
Gene lists read by software from the paper's tables and supplementary files (Rummagene). Names were converted to human gene symbols, whatever the organism studied; row order is not kept.

Column: CTM2-12-e992-s001.docx-4-Table_S_The_sequences_of_the_primers_for_RT-PCR
Caption: pairs of GC and adjacent normal tissue (ANT) samples to assess miR‐192‐5p expression (Table **S1**)  Supporting Information  Click here for additional data file
Genes (6): IL2, GAPDH, IL10, IL27, FOXP3, RB1
